Gene lists read by software from the paper's tables and supplementary files (Rummagene). Names were converted to human gene symbols, whatever the organism studied; row order is not kept.

Genes (16): ANGPTL5, ARMCX1, C7, CCDC121, DUSP8, FAM13A, FGF18, LUM, MATN2, NTF3, PDCD4, RECK, SOX5, SPRY1, SPRY2, TIMP3
Column: 41598_2025_85888_MOESM1_ESM.docx-2-Genes

Paper: PMC11743774
